Source: Rummagene, which extracts columns of genes from supplementary tables. Genes are given as human symbols even where the study used another organism, and not in the table's order.

Genes (5): ABCG2, SLC22A8, SLCO1B1, SLCO1B3, SLCO2B1
Column: CTS-19-e70487.nxml-TABLE_1-Transporter

Paper: PMC12865225
